Paper: PMC13602225 (part 4 of 14)
Source: Rummagene, which extracts columns of genes from supplementary tables. Genes are given as human symbols even where the study used another organism, and not in the table's order.

Column: mmc5.xlsx-Sheet1-Table_12_MDA5627_-_48_h_control_vs_poly_I_C
Genes (1082): A1CF AASDHPPT ABCD3 ABHD14A ACADVL ACAP3 ACAT1 ACBD3 ACLY ACOT13 ACSL4 ACTB ACTR10 ACTR2 ADA2 ADAM10 ADAM9 ADAR ADCY2 ADD1 ADGRG1 ADGRG4 ADGRL1 ADI1 AEBP2 AFTPH AGPAT1 AGPAT5 AHR AIFM1 AIMP1 AKAP8 AKIRIN1 AKT3 ALDH1A1 ALDH3A2 ALDH9A1 AMFR AMPD2 ANAPC16 ANKRD11 ANXA5 ANXA6 AP1S1 AP2A2 AP2B1 AP2M1 AP5M1 APLP1 APOE APPL1 ARCN1 ARF4 ARF6 ARGLU1 ARHGAP12 ARHGAP18 ARHGAP24 ARHGAP35 ARHGAP5 ARHGEF10L ARHGEF28 ARHGEF7 ARL2 ARL6IP1 ARL6IP4 ARL6IP5 ARNT2 ARPC1A ARPC5L ARRDC3 ARRDC4 ASAH1 ASS1 ATF2 ATF6 ATG12 ATG3 ATIC ATL2 ATOX1 ATP1A1 ATP5IF1 ATP5MC2 ATP5MK ATP5PB ATP5PD ATP6AP2 ATP6V0B ATP6V0E1 ATP6V1A ATP6V1B2 ATP6V1D ATP6V1F ATP8B2 ATP9A ATPAF1 ATRAID ATRNL1 ATXN2L B2M B4GALT5 BASP1 BAZ2A BCAM BCAP31 BCAR1 BCCIP BCL2L1 BEX1 BEX3 BEX4 BICRAL BIN1 BMPR1A BOD1 BPNT1 BPNT2 BRD4 BRK1 BRWD3 BSG BTBD1 BTBD2 BTBD3 BTF3L4 BTG2 BTG3 BUB3 C12orf75 C18orf32 C19orf53 C1orf122 C1orf210 CACNA1H CACNA2D1 CADPS CALCOCO2 CALM1 CALM2 CAMK1D CAMK2N1 CAMSAP3 CAMTA1 CANX CAPN1 CAPNS1 CARHSP1 CARS2 CASC3 CASD1 CASK CBFA2T2 CBLN1 CBX4 CBX6 CCDC8 CCDC85B CCNB1IP1 CCNG1 CCNL1 CCNL2 CCNY CCT3 CCT6A CCT8 CD151 CD164 CD200 CD24 CD276 CD46 CD59 CD63 CD81 CD99 CDC42SE2 CDC50A CDH1 CDH2 CEBPZOS CELF2 CENPB CEP170 CERCAM CERKL CERS2 CETN2 CFAP298 CHCHD7 CHD4 CHGB CHLSN CHM CHMP2B CHMP4B CHMP5 CHORDC1 CHPF CHURC1 CIAO2A CIC CISD1 CKAP4 CLDN7 CLK1 CLMP CLOCK CLPTM1L CLSTN3 CMTM6 CNBP CNIH2 CNOT6L CNPY3 COL4A6 COL5A2 COL6A1 COMMD6 COMMD7 COPA COPS2 COPS5 COPS6 COX4I1 COX6C COX7A2L COXFA4L3 CPD CPEB4 CPSF2 CRIPT CRKL CSDE1 CSNK1D CST3 CSTF2T CTBP2 CTDSPL CTNNA1 CUL4B CYB5R3 CYB5R4 CYRIB DACH2 DBNDD2 DCTN1 DCTN6 DDAH1 DDIT3 DDR1 DDT DDX3X DDX49 DEAF1 DENND2A DENND4C DGUOK DHRS7 DHX9 DMAC1 DMAC2 DMTN DNAJA1 DNAJB1 DNAJB9 DNAJC12 DNAJC5 DNALI1 DNM2 DNMT3A DOCK6 DPH3 DRAM2 DRAP1 DSG2 DSP DUSP1 DUSP10 DUSP3 DVL1 DYNC1H1 DYNLT1 DYRK2 ECH1 ECI2 EEF1A2 EEF2 EEIG1 EGFL7 EGR1 EHMT1 EIF1 EIF1B EIF2AK1 EIF2S3 EIF3H EIF3J EIF3L EIF4A1 EIF4A2 EIF4B EIF4E EIF4E2 EIF4G2 EIF6 ELF3 ELFN2 EMC10 EMC3 EMC4 EMC7 EMD ENO2 ENOPH1 ENPP1 ENPP4 ENSA ENY2 EPCAM EPM2AIP1 EPN1 EPS8L2 ERI3 ERLEC1 ERP29 ESD ETFA ETNK1 ETV1 EVA1B EVL EXOSC4 F10 FAM162A FAM177A1 FAM199X FAM204A FAM20B FAM222A FAM241B FASN FASTK FBLN7 FBRS FBRSL1 FBXL17 FBXO22 FBXW11 FBXW4 FDFT1 FGD4 FH FKBP1B FNDC3A FOS FOXA1 FOXA2 FOXP4 FSD1L FXR1 FXR2 FZR1 GABARAP GALNT1 GCA GCG GCLM GET1 GFPT1 GGNBP2 GHITM GMFB GNAI1 GNAI2 GNAO1 GNAZ GNB1 GNG10 GNS GOLGA3 GOLM2 GOLPH3 GOSR1 GPAT4 GPC3 GPR180 GRAMD2B GRIA3 GRIPAP1 GRK2 GRN GSE1 GSK3B GSTM3 GSTO1 GTF2A2 GTF2E2 GTF2H1 H1-0 H1-10 H2AJ H2AZ1 HACD3 HADHA HADHB HAPSTR1 HBP1 HCFC1R1 HDAC2 HDAC6 HDGFL3 HECTD1 HERPUD1 HID1 HIF1AN HIGD2A HINT1 HINT3 HIPK2 HIPK3 HNF1A HNF4A HNRNPA2B1 HNRNPD HNRNPH2 HNRNPK HNRNPLL HNRNPM HNRNPU HOOK1 HP1BP3 HS2ST1 HSBP1 HSD17B4 HSDL2 HSP90AA1 HSP90B1 HSPA1B HSPA5 HSPA8 HSPA9 HSPD1 HSPH1 HUS1 HYAL2 IARS2 ICMT ID1 ID4 IDH1 IDI1 IER2 IFNAR1 IFT57 IGFBP2 IL13RA1 IL6ST ILF2 ILF3 INS INSIG1 INSM1 INTS6 IRAK1 IRF2BPL IRF6 IRS2 IRX1 IRX2 ISCU ITFG1 ITM2C ITPRID2 JTB JUN JUNB JUND KAT6A KCNH6 KCNJ3 KDELR2 KDM1A KIF12 KIF1A KLF6 KLHDC2 KLHL2 KLHL21 KPNA4 KRCC1 KRR1 KRT18 KRTCAP2 KTN1 LAMA5 LAMP2 LAMTOR3 LAMTOR4 LAPTM4A LAPTM4B LASP1 LCORL LDHB LENG8 LEPROTL1 LGALS3BP LIN7C LINGO1 LIPA LMAN1 LMBR1 LMBRD1 LMX1A LRP11 LRP3 LRPAP1 LRRFIP1 LSM8 LTAP1 LTBP3 LUC7L LUC7L3 LY6H LYSET LYSMD2 LZIC LZTS3 MAB21L4 MAFB MAGEF1 MAL2 MAN1A1 MAN2A1 MAN2A2 MANBA MANSC1 MAP2K1 MAP2K2 MAP2K4 MAP3K13 MAP3K4 MAP4K4 MAP7 MAP7D1 MAP9 MAPK1 MAPK13 MAPK3 MARCHF6 MARCHF8 MARCKS MAX MCF2L MCFD2 ME2 MED12 MED24 MEF2A MEGF9 MEIS1 MEST METAP2 METTL23 METTL5 METTL9 MFAP4 MFF MGAT4A MGAT4B MGST2 MGST3 MIB1 MICAL1 MICOS10 MIDN MIMS2 MLLT3 MLLT6 MLXIPL MMGT1 MMP24OS MOB1B MOB4 MOCS2 MOGS MORF4L2 MOSPD2 MPC2 MROH1 MRTFB MSANTD4 MSH6 MSL2 MT-ATP6 MT-CO1 MT-CO3 MT-CYB MT-ND1 MT-ND2 MT-ND3 MT-ND4 MT-ND4L MT-ND5 MTA3 MTCH1 MTMR2 MTSS2 MTX2 MYH14 MYO18A NACC1 NADK NARS1 NCAM1 NCK1 NCKAP1 NCOA4 NCOR2 NCSTN NDFIP1 NDRG3 NDUFA1 NDUFA5 NDUFA8 NDUFAB1 NDUFB1 NDUFB10 NDUFB11 NDUFB2 NDUFB3 NDUFB4 NDUFB6 NDUFB9 NDUFS5 NECAB2 NECTIN1 NECTIN2 NEK7 NFATC3 NFE2L2 NFU1 NHERF1 NHP2 NHSL3 NIBAN2 NICOL1 NIPSNAP3A NMD3 NME2 NME3 NME4 NNT NONO NOP53 NPC2 NPHS1 NR3C1 NR4A1 NR4A3 NRAS NRDC NRIP1 NRSN2 NSA2 NSF NT5C3A NUCB1 NUDC NUFIP2 NUTF2 OAZ1 OBSL1 OCIAD1 OCLN OPA1 ORMDL1 OTUB1 P4HB PAFAH1B2 PAK1 PAK2 PALM2AKAP2 PAPSS1 PARM1 PATZ1 PCBD1 PCED1A PCGF2 PCGF5 PCNX1 PCSK1N PCYT1A PDCD10 PDCD4 PDHB PDIA3 PDLIM4 PDXDC1 PDXK PEBP1 PEMT PEX2 PFDN5 PFDN6 PFN2 PGAP6 PGRMC2 PHLDB3 PICALM PIGP PIKFYVE PITHD1 PJA2 PKD2 PKN1 PLA2G12A PLCB4 PLD3 PLEKHA1 PLEKHB2 PLPPR2 PLS3 PLXNA2 PLXNB2 PLXNC1 PNISR PNN PODXL2 POLR2A POLR2G POLR2K PON2 PPDPF PPIB PPL PPP1CB PPP1R1A PPP2R2A PPP2R3B PPP3R1 PPP6C PPP6R1 PRDX3 PRDX6 PREPL PRKAB2 PRKAR1A PRKAR2A PRKCSH PROC PRRC2A PSMB1 PSMB4 PSMB5 PSMC2 PSMC3 PSMD10 PSMD13 PSME1 PSME4 PSMF1 PSMG2 PTEN PTGFRN PTMS PTPRN2 PTPRS PUM2 PYURF QPCT RAB10 RAB11A RAB15 RAB1A RAB25 RAB27A RAB2A RAB3B RABGGTB RAC1 RALGAPA1 RANBP3 RAP1A RASSF6 RBFOX2 RBM10 RBM39 RBM47 RBM6 RBMX RBX1 RCN1 RCOR3 REEP2 REEP5 RFK RGL2 RHBDD2 RHEB RHOB RHOT1 RLIM RMC1 RMND5A RNF11 RNF114 RNF128 RNF13 RNF14 RNF187 RNF19B RNF208 RNF7 RNPS1 RPRD1A RRBP1 RSPRY1 RTN3 RTRAF RWDD1 RXRA S100A16 S100A6 SACM1L SAP18 SAR1B SC5D SCAF1 SCAMP4 SCARB2 SCCPDH SCD SCOC SCP2 SDF4 SDHB SEC61B SEC62 SELENOF SENP2 SERF2 SERINC1 SERPINF2 SERTM2 SESTD1 SF3B3 SF3B5 SFT2D2 SGPL1 SH3BGRL SH3BGRL2 SH3GLB1 SH3GLB2 SH3YL1 SHC2 SIM1 SKIC3 SKIC8 SLAIN1 SLC16A2 SLC17A5 SLC18A1 SLC25A1 SLC25A46 SLC25A5 SLC26A11 SLC29A1 SLC2A13 SLC30A9 SLC35F5 SLC38A7 SLC39A11 SLC39A14 SLC39A6 SLC39A9 SLC49A4 SLC6A4 SLC8A1 SLU7 SMAD4 SMAP1 SMAP2 SMARCB1 SMIM10L1 SMIM30 SMIM32 SNRNP40 SNRPB2 SNX12 SNX2 SNX3 SNX4 SOAT1 SORT1 SP2 SPATA20 SPCS1 SPECC1L SPG21 SPG7 SPHK2 SPINT1 SPIRE1 SPIRE2 SPPL2B SPTAN1 SQSTM1 SRCAP SRI SRP72 SRP9 SRPRB SRSF5 SSBP3 SSBP4 SSR3 SST STARD3NL STAT5B STK25 STMP1 STOML2 STX7 STXBP1 SUB1 SUCLG1 SVIP SYAP1 SYMPK SYT7 TAB2 TAF10 TAF13 TAF1D TANK TATDN2 TAX1BP1 TBC1D13 TBC1D9B TBL1XR1 TCEAL1 TCEAL2 TCEAL8 TCEAL9 TCF25 TCP1 TCTN1 TDP2 TGFBR1 THOC7 TIAL1 TIMCC TIMM8B TLCD4 TM9SF2 TM9SF3 TMED1 TMED4 TMED7 TMEM125 TMEM126B TMEM129 TMEM144 TMEM14C TMEM167B TMEM183A TMEM205 TMEM230 TMEM238 TMEM256 TMEM38B TMEM59 TMEM68 TMEM9B TMSB15B TNPO3 TOB1 TOM1L1 TOMM20 TOMM22 TOMM5 TP53INP2 TPD52 TPD52L2 TPH1 TPM1 TPRG1L TRAF4 TRAM1 TRAPPC5 TSC22D1 TSNAX TSPAN3 TSPAN7 TSSC4 TTC3 TUBA1B TUBA1C TUBA4A TUBB2B TUBGCP6 TUSC3 TXNDC17 UBA2 UBA3 UBA52 UBB UBE2D3 UBE2E1 UBE2G1 UBE2L3 UBE2Q2 UBE2R2 UBE2V1 UBE2Z UBL3 UFC1 UGCG UGDH ULK1 UNC119B UNC13A UQCRB UQCRC1 UQCRC2 UQCRFS1 UROD UROS USF2 USP22 USP48 USP8 VAC14 VAMP2 VAPA VARS1 VBP1 VEGFA VGF VIM VLDLR VPS54 VTA1 VWA5B2 WASL WBP1 WDR82 WDR83OS WNT4 WSB1 XBP1 XIAP YBX1 YIF1B YIPF6 YME1L1 YPEL2 YTHDF3 ZBED11 ZBTB7A ZC3HAV1 ZDHHC14 ZFAND5 ZFHX3 ZFP36 ZHX1 ZKSCAN1 ZMAT2 ZMAT3 ZMYM5 ZMYND11 ZNF512B ZNF516 ZNF608 ZNF618 ZNF638 ZNF644 ZNF655 ZNF664 ZNF830 ZSWIM7

Column: mmc5.xlsx-Sheet1-Table_13_MDA5627_-_48_h_control_vs_CVB3
Genes (1814): AASDHPPT ABCA5 ABCA7 ABCB7 ABCB8 ABCD3 ABI1 ABI2 ACAA1 ACACA ACADVL ACAP2 ACAP3 ACBD3 ACBD6 ACIN1 ACLY ACSL4 ACTB ACTN1 ACTR10 ACTR1A ACTR2 ACVR1C ADA2 ADAM10 ADAM8 ADAM9 ADAMTS2 ADAR ADGRG4 ADGRL1 ADH5 ADK ADNP AEBP2 AFG3L2 AFTPH AGFG1 AGPAT1 AGPAT5 AGRN AHDC1 AHR AIMP1 AKAP11 AKAP9 AKIRIN1 AKR7A2 AKT1 AKT1S1 AKT3 AKTIP ALCAM ALDH3A2 ALG13 ALG2 AMER3 AMFR AMIGO2 AMPD2 AMPD3 ANAPC11 ANAPC13 ANAPC16 ANAPC7 ANKHD1 ANKRD17 ANKRD28 ANKRD50 ANKS1B ANKS4B ANO9 ANXA5 AP1G1 AP1G2 AP2A2 AP3M1 AP3S2 AP5M1 APLP2 APP APPL1 APPL2 ARAF ARF4 ARF6 ARFGEF1 ARGLU1 ARHGAP1 ARHGAP12 ARHGAP18 ARHGAP35 ARHGAP5 ARHGDIA ARHGEF1 ARHGEF10L ARHGEF16 ARHGEF40 ARHGEF9 ARID2 ARID3A ARID4B ARL1 ARL15 ARL2 ARL2BP ARL5B ARL6IP1 ARL6IP4 ARL6IP5 ARL8B ARLN ARMC8 ARMCX3 ARPC2 ARPC4 ARPP19 ARRDC1 ARVCF ASAH1 ASCC3 ASH1L ASL ASNSD1 ASPHD1 ASPNAT ASS1 ATAD1 ATF2 ATF6B ATF7IP ATG12 ATG3 ATIC ATL2 ATM ATMIN ATN1 ATOSA ATP13A3 ATP1A1 ATP2A2 ATP2A3 ATP2B1 ATP2C1 ATP5F1D ATP5IF1 ATP5MC2 ATP5MK ATP5PB ATP5PD ATP6AP2 ATP6V0C ATP6V0E1 ATP6V1A ATP6V1B2 ATP6V1D ATP6V1E1 ATP9B ATPAF1 ATRAID ATRNL1 ATRX ATXN10 ATXN2 ATXN2L AZI2 AZIN1 B4GALT5 BACH1 BAHD1 BAZ2B BCAM BCAR1 BCAS2 BCCIP BDH2 BET1L BEX1 BEX3 BICDL1 BICRAL BIN1 BIRC6 BIVM BKGD BLOC1S2 BMPR1A BMPR2 BOD1 BPNT1 BPNT2 BPTF BRD3 BRD4 BRWD3 BSDC1 BTAF1 BTBD1 BTBD2 BTBD3 BTBD7 BTBD9 BTF3L4 BTG2 BTG3 C12orf75 C14orf132 C18orf32 C19orf53 C1GALT1 C2CD4C C2CD5 C2orf68 C5orf24 CACNA2D1 CADM1 CALCOCO2 CALM2 CALM3 CALR CAMK1D CAMK2D CAMSAP3 CAMTA1 CAND1 CANX CAPN1 CAPN7 CASD1 CASK CASR CAST CC2D1A CC2D1B CCAR2 CCDC12 CCDC186 CCDC47 CCDC8 CCDC82 CCDC9 CCNB1IP1 CCNC CCNG1 CCNI CCNL2 CCNY CCSER2 CCT6A CCT8 CD151 CD164 CD200 CD24 CD276 CD2AP CD46 CD47 CD81 CD99 CD99L2 CDC16 CDC37L1 CDC42BPA CDC42SE2 CDC50A CDH1 CDH2 CDK13 CDK16 CDK4 CDK5R2 CDKAL1 CEBPZ CEBPZOS CELF3 CELSR3 CEP63 CERT1 CETN2 CFDP1 CGN CHCHD3 CHCHD7 CHD2 CHD4 CHD9 CHERP CHIC2 CHLSN CHM CHMP5 CHORDC1 CHPF CHPF2 CHST9 CHUK CIAO2A CIC CIRBP CISD1 CKAP5 CLASP2 CLASRP CLCC1 CLDN7 CLDND1 CLIP4 CLK1 CLN5 CLOCK CLPTM1L CLTB CMAS CMTM6 CNBP CNIH2 CNNM2 CNOT11 CNOT2 CNOT6L CNOT9 CNPY2 COA3 COA6 COA8 COBLL1 COL27A1 COL6A1 COL6A2 COMMD6 COMMD7 COPB1 COPB2 COPG2 CORO1B CORO7 COX6A1 COX6C COX7A2L CPD CPE CPNE3 CPSF2 CRBN CREB1 CRIP2 CSDE1 CSNK1D CSNK1E CSTF3 CTBP2 CTDSP1 CTIF CTNND1 CTSA CTSD CUL3 CUL4B CXXC1 CXXC4 CXXC5 CYB5R4 CYC1 CYP4V2 CYP51A1 CYRIB CYTH2 DAP DBNDD2 DBNL DCAF10 DCAF16 DCAKD DCDC1 DCP1B DCTD DCTN1 DCTN4 DCTN6 DCUN1D1 DCX DDAH1 DDB1 DDOST DDR1 DDRGK1 DDX1 DDX17 DDX24 DDX3X DDX49 DDX5 DDX6 DEAF1 DEGS1 DENND4A DENND4C DENND6A DGUOK DHRS7 DHX32 DICER1 DIP2B DIPK1B DLG1 DLG5 DMWD DMXL2 DNAH14 DNAJA1 DNAJB9 DNAJC10 DNAJC3 DNM1L DNM2 DOCK6 DOCK7 DOCK9 DOK4 DPH3 DPH5 DPH7 DPM1 DPP10 DPP7 DPP8 DRAM2 DSG2 DSP DST DSTN DUS1L DUSP15 DUSP16 DVL1 DVL2 DVL3 DYM DYNC1H1 DYNC1I2 DYNLRB1 DYNLT1 ECH1 ECHDC2 ECI2 ECPAS EDEM1 EDEM3 EDF1 EDIL3 EEA1 EEF1A2 EEF1AKMT2 EEIG1 EFCAB14 EGR1 EHBP1 EI24 EID1 EIF1 EIF1B EIF2AK1 EIF2S3 EIF3H EIF3J EIF3L EIF4A1 EIF4A2 EIF4B EIF4E EIF4E3 EIF4EBP2 EIF4G2 EIF5 EIF5B EIF6 ELAPOR2 ELF1 ELF2 ELF3 ELFN2 ELL2 ELOVL5 ELP2 EMC10 EMC3 EMC7 ENO1 ENO2 ENOPH1 ENPP1 ENPP2 ENPP4 ENSA ENTPD4 EPB41L5 EPCAM EPN1 EPRS1 EPS8L2 ERBIN ERCC5 ERGIC2 ERLEC1 ERO1A ERO1B ERP44 ESD ESYT2 ETFA ETFDH ETNK1 EVA1B EXOC2 EXOC5 EXOC7 EXOSC4 F10 FADS2 FAM162A FAM171B FAM181B FAM184A FAM193B FAM199X FAM204A FAM20B FAM241B FAM32A FAM3C FAM50A FAM53C FAM91A1 FAR1 FASN FASTKD2 FBRS FBRSL1 FBXL15 FBXL16 FBXL17 FBXL3 FBXL5 FBXO2 FBXO22 FBXO3 FBXO44 FBXO7 FBXW11 FDFT1 FER FEZ2 FGD4 FGF12 FGF14 FH FHIP2B FKBP10 FKBP1B FLCN FLII FLYWCH2 FMC1 FNBP1 FNBP1L FNDC3A FNTA FOCAD FOS FOXA1 FOXA2 FOXJ3 FOXP4 FRY FSD1L FSTL5 FTH1 FUNDC1 FURIN FUS FXR1 FYN FZR1 G0S2 GAA GABARAP GABRB3 GAD2 GALK2 GALNT1 GALNT11 GALNT13 GATAD2B GATD1 GCG GCLC GCLM GDAP1 GDAP2 GET1 GFM1 GFPT1 GIGYF1 GINM1 GIPC1 GIPR GLCE GLG1 GLS GMDS GMFB GNAI1 GNAI3 GNAO1 GNAZ GNB2 GNG10 GNL3 GNS GOLGA7 GOLGB1 GOLM2 GOLPH3 GORASP1 GPAT4 GPBP1 GPI GPR180 GRAMD2B GRIA2 GRIA4 GRIPAP1 GRK2 GRSF1 GSK3A GSK3B GSTA4 GSTO1 GTF2E2 GTF2H1 GTF2I GTF3C6 GULP1 H1-10 H2AJ H2AZ1 HACD2 HACD3 HADHA HADHB HAPSTR1 HDAC1 HDAC10 HDAC2 HDAC5 HDGFL3 HEATR3 HECTD1 HECTD2 HELZ HEPACAM2 HERPUD2 HEXIM1 HID1 HIF1AN HINT3 HIP1R HIPK2 HIPK3 HLTF HMGCR HMGN3 HNF1A HNF4A HNRNPA2B1 HNRNPA3 HNRNPC HNRNPD HNRNPH3 HNRNPK HNRNPL HNRNPLL HNRNPU HOOK1 HOOK3 HS2ST1 HSBP1 HSD17B11 HSD17B12 HSD17B14 HSD17B4 HSDL2 HSF1 HSP90AA1 HSP90AB1 HSP90B1 HSPA1B HSPA5 HSPA9 HSPD1 HSPH1 HUS1 HYCC1 IARS2 IBTK ICA1 IDH1 IDI1 IER2 IFNAR1 IFRD1 IFT57 IGBP1 IL13RA1 IL6ST ILF3 IMMT IMP3 IMP4 INPP5F INPPL1 INS INTS10 INTS11 INTS6 IP6K2 IRAK1 IREB2 IRF2BPL IRGQ IRS2 IRX2 ISCU IST1 ITCH ITFG1 ITGAV ITPK1 ITPRID2 ITSN2 IVNS1ABP JAZF1 JMJD1C JUNB JUND KANSL1L KAT2B KAT6A KCMF1 KCNH6 KCNJ11 KCNJ3 KCNMA1 KCNT2 KCTD12 KCTD3 KDELR2 KDM1A KDM6A KHDRBS3 KIAA0232 KIAA0408 KIAA1671 KIDINS220 KIF12 KIF1A KIF1B KIF21A KIF5B KIFAP3 KIFC2 KIFC3 KLHDC2 KLHDC3 KLHL12 KLHL2 KLHL42 KMT2D KMT2E KMT5B KPNA1 KPNA3 KPNA4 KPNA6 KRABD2 KRCC1 KRIT1 KRTCAP2 KTN1 LAMA5 LAMP2 LAMTOR3 LAMTOR4 LAPTM4A LAPTM4B LARP4 LASP1 LATS1 LCORL LDB1 LDHB LENG8 LEPROTL1 LGALS3BP LGR4 LIN7C LINGO1 LIPA LLGL1 LLGL2 LMBR1 LMBRD1 LNPK LONRF1 LRBA LRCH2 LRCH4 LRIF1 LRIG3 LRP11 LRP6 LRPAP1 LRPPRC LRRC41 LRRC42 LSM1 LSM8 LSS LTA4H LTAP1 LTBP3 LTN1 LUC7L LY6H LYPLAL1 LYRM1 LYSET LYST LZIC LZTS2 MAB21L4 MACROH2A1 MAFB MAGEH1 MAL2 MAML3 MAN1A1 MAN1A2 MAN2A1 MAN2A2 MANBA MANF MAP1B MAP1LC3A MAP1LC3B MAP2K1 MAP2K2 MAP2K4 MAP3K13 MAP3K2 MAP3K4 MAP4K4 MAP6 MAP7 MAP7D1 MAP9 MAPK1 MAPK10 MAPK13 MAPK1IP1L MAPK6 MAPK7 MAPK8IP1 MAPRE1 MARCHF6 MARCHF7 MARCKS MAVS MBTPS1 MCF2L MCFD2 MDM2 ME2 MED13 MED14 MED22 MED25 MED6 MEGF9 MEST METAP2 METRN METTL23 METTL5 METTL9 MFF MFSD6 MGAT4A MGST2 MIB1 MICAL1 MICOS10 MICU1 MICU2 MID2 MIDN MIER1 MIGA1 MIMS2 MINK1 MKLN1 MLF2 MLLT3 MLLT6 MLXIPL MLYCD MMGT1 MMP24OS MMUT MOB1B MOB4 MOCS2 MON2 MORF4L2 MOSPD2 MPC2 MPHOSPH9 MPP1 MROH1 MRTFB MSANTD4 MSH6 MSL2 MSMO1 MT-ATP6 MT-CO2 MT-CYB MT-ND1 MT-ND2 MT-ND3 MT-ND4 MT-ND4L MT-ND5 MTA1 MTA3 MTCH1 MTCL2 MTCL3 MTERF2 MTIF3 MTMR1 MTMR2 MTMR6 MTPAP MTSS2 MTX2 MVK MXD4 MXRA7 MYBBP1A MYDGF MYO1D MYO3A MYO6 MYO9B MYSM1 N4BP2L2 NAA15 NAPA NARS1 NBAS NCBP3 NCK1 NCKAP1 NCOA4 NCSTN NDST1 NDUFA13 NDUFA5 NDUFAB1 NDUFB1 NDUFB3 NDUFB4 NDUFB5 NDUFC1 NDUFC2 NDUFV2 NECAB3 NECTIN1 NECTIN2 NECTIN3 NEFM NEMF NEO1 NETO1 NEURL1 NEURL4 NEUROD1 NFATC3 NFE2L1 NFE2L2 NFU1 NHERF1 NHERF2 NHP2 NHSL3 NIBAN2 NICOL1 NIPSNAP1 NIPSNAP3A NMD3 NME2 NME3 NNT NOA1 NOAZFP NOCT NOL4 NOL4L NONO NOP10 NOP53 NPC2 NPDC1 NPEPL1 NPHS1 NR2F6 NR3C1 NRAS NRBF2 NRCAM NRDC NREP NRIP1 NRXN1 NSA2 NSF NT5C2 NT5C3A NUCB2 NUDC NUDT3 NUFIP2 NUP133 NUP153 NUS1 NXPE3 OAZ1 OAZ2 OBSL1 OCIAD1 OCLN OCRL OGFR ONECUT2 OPA1 ORMDL1 OSBPL9 OSTM1 OTUB1 OTUD5 OXCT1 P2RX4 P4HA2 PABPC1L PAFAH1B1 PAFAH1B2 PAK2 PAM PAN3 PANK3 PARM1 PARP1 PATJ PATZ1 PAWR PAXBP1 PBRM1 PBX3 PBXIP1 PCBP4 PCDHA4 PCGF2 PCGF5 PCM1 PCMT1 PCMTD1 PCMTD2 PCNX1 PCSK1N PCSK7 PDCD10 PDCD4 PDCD6 PDE3B PDE4D PDHB PDIA3 PDLIM4 PDS5A PDS5B PDX1 PDXDC1 PDXK PEBP1 PEG10 PELP1 PEMT PEX2 PFDN5 PFN1 PFN2 PGAP6 PGLS PGPEP1 PGRMC2 PHC2 PHF12 PHF14 PHF2 PHF20L1 PHF23 PHF3 PHKB PHTF2 PICALM PIGP PIGQ PIKFYVE PIP4P1 PITHD1 PJA2 PKD1 PKDCC PKM PKN1 PLA2G12A PLAA PLEKHA1 PLEKHA3 PLEKHA5 PLEKHA6 PLEKHB2 PLEKHG3 PLEKHG6 PLIN3 PLPPR1 PLPPR5 PLS3 PLXNB1 PLXNB2 PLXNC1 PMPCB PNMA2 PNN PNPLA7 PNRC1 POGZ POLDIP2 POLI POLK POLR2A POLR2B POLR2G PON2 PPDPF PPHLN1 PPIB PPIG PPL PPM1A PPP1R12A PPP1R16A PPP1R9B PPP2R2A PPP2R5A PPP2R5C PPP2R5E PPP3CB PPP3R1 PPP4R1 PPP4R3A PPP4R3B PPP6C PPP6R1 PPT1 PRAF2 PRDX3 PRELID2 PREPL PRKAA1 PRKACB PRKAG1 PRKAR1A PRKAR2A PRKD3 PRKRA PRPF39 PRPF40A PRR12 PRR14L PRRC2A PRRC2C PRSS12 PRSS22 PSAP PSD3 PSMB5 PSMC2 PSMD10 PSME4 PSMG2 PTBP3 PTCH1 PTEN PTGES2 PTGR3 PTMS PTOV1 PTPA PTPN18 PTPN23 PTPRA PTPRD PTPRN2 PTS PUM2 PURA PVR PXDC1 PYGO2 QPCT QPRT QSER1 R3HDM1 R3HDM4 RAB10 RAB11A RAB11FIP3 RAB13 RAB14 RAB1A RAB25 RAB27A RAB29 RAB2A RAB3GAP1 RAB3GAP2 RAB3IP RAB4A RAB5A RAB5C RABAC1 RABEP1 RABGAP1L RABGGTB RAD21 RAD50 RADX RALGAPA1 RALGAPB RANBP3 RANBP9 RAP1A RAP1GAP RAP1GAP2 RAP2C RASA1 RASGEF1B RASSF10 RASSF7 RB1CC1 RBBP6 RBBP7 RBFOX2 RBM25 RBM26 RBM39 RBM41 RBM5 RBMX RBX1 RC3H2 RCAN2 RCN1 RCOR1 RCOR3 REEP3 REEP5 REPS1 RERE REV3L RFK RFX3 RGL2 RGL3 RHBDD2 RHEB RHOB RHOC RHOT1 RHPN1 RLIM RMC1 RMND1 RMND5A RNASEK RNF103 RNF11 RNF111 RNF115 RNF128 RNF13 RNF130 RNF14 RNF19B RNF38 RNF4 RNF7 RNH1 ROCK1 ROCK2 ROMO1 RPRD1A RRAGD RRBP1 RSBN1L RSF1 RSPRY1 RTL5 RTN3 RTN4RL1 RTRAF RUFY1 RUFY2 RUFY3 RWDD1 RYBP RYR1 SACK1F SACM1L SAFB SAFB2 SAP18 SAR1B SARAF SBF1 SBF2 SC5D SCAF1 SCAF11 SCAF8 SCAMP4 SCARB2 SCCPDH SCD SCFD1 SCG3 SCOC SCRIB SDHB SEC11A SEC24A SEC24D SEC31A SEC61B SEC62 SEC63 SEL1L SELENOH SELENOI SELENOK SENP2 SENP6 SEPTIN11 SERINC1 SERINC3 SERPINF2 SERPINI1 SERTM2 SESN1 SESTD1 SEZ6L2 SF3A2 SF3B3 SGCB SGCD SGPL1 SGPP2 SH3GLB1 SH3GLB2 SH3YL1 SHC2 SHISA5 SHKBP1 SHOC2 SIAH1 SKI SKIC3 SLAIN1 SLC16A12 SLC16A9 SLC17A5 SLC22A17 SLC25A1 SLC25A3 SLC25A33 SLC25A36 SLC25A38 SLC25A46 SLC25A5 SLC25A53 SLC25A6 SLC26A11 SLC29A4 SLC2A11 SLC2A13 SLC2A4RG SLC30A8 SLC30A9 SLC35F5 SLC35G2 SLC36A4 SLC38A10 SLC38A7 SLC39A11 SLC39A6 SLC39A7 SLC39A9 SLC3A2 SLC43A2 SLC44A1 SLC49A4 SLC4A2 SLC71A1 SLC8A1 SLC9B2 SLMAP SLU7 SMAD2 SMAD3 SMAD4 SMAD5 SMAP1 SMARCA1 SMARCA2 SMARCA5 SMARCB1 SMC5 SMIM10L1 SMIM10L2B SMIM15 SMIM30 SMIM32 SMPDL3A SNAPC3 SNAPC4 SNRNP40 SNRNP70 SNRPB2 SNRPN SNX1 SNX13 SNX14 SNX3 SNX4 SNX6 SOAT1 SORT1 SOX4 SP3 SPAG16 SPATA20 SPCS1 SPECC1L SPEG SPG21 SPHK2 SPIN1 SPIN3 SPIRE2 SPPL2A SPPL2B SPTAN1 SPTBN4 SPTSSB SQSTM1 SRC SRCAP SRCIN1 SRD5A3 SREBF1 SRP54 SRP72 SRP9 SRRT SRSF3 SRSF5 SSR3 SST SSX2IP ST18 ST3GAL3 ST6GAL1 STAG2 STARD3NL STAT6 STAU1 STAU2 STK40 STMN2 STMP1 STRN3 STRN4 STT3A STT3B STX10 STX1A STX3 STX7 STXBP4 STXBP5 STXBP5L SUB1 SUCLG1 SUCO SUGT1 SUPT5H SURF4 SVIP SYAP1 SYDE2 SYMPK SYNGAP1 SYNRG SYT14 SYT4 SYT7 SYTL1 TAB2 TAF10 TAF1D TAF7 TANK TAOK1 TASOR TASOR2 TATDN2 TAX1BP1 TBC1D9B TBCEL TBL1XR1 TCAIM TCEAL4 TCEAL8 TCEAL9 TCF12 TCF25 TCP1 TCTN1 TDP2 TDRD7 TENT2 TERF2IP TGFBR1 TGOLN2 THAP6 THOC7 TIA1 TIAL1 TIGD5 TIMCC TIMM23 TIMM8B TIMM9 TLCD4 TLK1 TM2D3 TM9SF2 TM9SF3 TMBIM4 TMED4 TMED5 TMED7 TMEM106B TMEM106C TMEM126B TMEM129 TMEM131 TMEM132A TMEM144 TMEM14C TMEM167A TMEM183A TMEM192 TMEM230 TMEM245 TMEM248 TMEM259 TMEM38B TMEM39A TMEM59 TMEM68 TMEM94 TMSB15B TMTC1 TMX1 TNKS2 TNPO2 TNPO3 TOB1 TOLLIP TOMM20 TOMM22 TOMM5 TOMM70 TOR1A TP53INP2 TPD52 TPD52L2 TPM1 TRA2A TRAF4 TRAM1 TRAP1 TRAPPC13 TRAPPC8 TRIM24 TRIM46 TRIM8 TRIO TRIOBP TRIP12 TRIQK TRIR TSC22D1 TSPAN2 TSPAN3 TSPAN33 TSPAN7 TSPYL1 TTC14 TTC17 TUBA1B TUBA1C TUBA4A TUBGCP6 TUSC3 TUT4 TUT7 TXNDC17 TXNIP TXNL4A TYK2 UAP1 UBA2 UBA3 UBA6 UBB UBE2D2 UBE2D3 UBE2E1 UBE2G1 UBE2J1 UBE2L3 UBE2Q2 UBE2R2 UBE2V1 UBE3A UBE3C UBL3 UBQLN2 UBR3 UBR4 UBTD2 UBXN2B UBXN4 UBXN6 UEVLD UFM1 UGCG UGDH UGGT2 ULK1 UNC119B UNC13A UNC5D UNK UQCR11 UQCRB UQCRC2 UQCRFS1 UROS USO1 USP14 USP15 USP24 USP25 USP3 USP32 USP33 USP34 USP48 USP8 USP9X UTRN VAMP2 VAPA VASP VDAC3 VEGFA VEZF1 VIL1 VLDLR VPS13B VPS13C VPS28 VPS36 VPS41 VPS45 VPS54 VPS8 VTA1 VTI1B VWA5A VWA5B2 WAPL WASF3 WASHC3 WASHC4 WASL WBP1 WDR18 WDR20 WDR26 WDR33 WDR59 WDR82 WEE1 WFS1 WIPI1 WIZ WRNIP1 WSB1 XAB2 XBP1 XIAP XKR7 XPR1 XRN1 YARS2 YIPF4 YIPF6 YME1L1 YPEL5 YTHDC1 YTHDF2 YTHDF3 YWHAE ZBED11 ZBTB10 ZBTB4 ZBTB44 ZBTB7A ZBTB7B ZC3H14 ZC3H15 ZC3HAV1 ZCCHC3 ZCCHC9 ZCRB1 ZDHHC13 ZDHHC17 ZDHHC20 ZFAND2B ZFAND5 ZFP36 ZFP36L2 ZFP62 ZFR ZFTA ZFYVE16 ZGPAT ZHX1 ZKSCAN1 ZMAT2 ZMIZ2 ZMYM2 ZMYM4 ZMYM5 ZMYND11 ZNF12 ZNF146 ZNF292 ZNF316 ZNF32 ZNF322 ZNF337 ZNF444 ZNF512 ZNF512B ZNF513 ZNF516 ZNF518A ZNF544 ZNF638 ZNF644 ZNF664 ZNF711 ZNF768 ZNRF2

Column: mmc6.xlsx-Sheet1-Table_1_α_cells_MDA5946T_-_24_h_control_vs_IFNα
Genes (387): ABAT ACACA ACO1 ACP2 ACTG1 ACTR1B ADAR ADCY1 AGO2 AGRN AHCY ALDH2 ANKFY1 ANXA6 AP3D1 APLP1 APOL2 APOL6 ARB2A ARFGEF3 ARL6IP4 ARLN ARPC1B ARRDC3 ASB1 ASPH ASS1 ATP5F1D ATP5MC2 ATP5MG ATP9A B2M BRI3BP BRWD3 BST2 BTG2 BTN3A2 C12orf57 C1QL1 C6orf62 CADPS CAMK2N1 CAPN1 CAPN2 CASTOR2 CCNB1IP1 CCNI CD63 CD68 CD74 CDC42BPB CDK18 CEACAM1 CERK CFDP1 CHLSN CHMP3 CHMP5 CIRBP CLCN4 CLIP3 CMPK2 CMTM4 CMTR1 CNP CST3 CTNND2 DCTN1 DDR1 DDX60 DDX60L DNAJA1 DNPEP DOK6 DPYSL2 DTX3L DYNLT1 ECE1 EEF1B2 EEF1G EEF2 EIF2AK2 EIF3A EIF3F EIF3H EIF3L EIF4A2 EIF4B EIF4EBP2 EMC10 EMC7 ENPP2 ENTPD6 EPCAM EPSTI1 FARP1 FASN FBXO6 FBXW5 FLYWCH2 FUCA2 FXR1 GABARAP GABRB3 GAMT GBP3 GDI1 GNG4 GPR180 GPR37 GPX4 GRHPR GRINA GSDMD GTPBP1 GYG2 H1-0 H2AJ H2BC8 H3-3A HDGFL3 HDLBP HELZ2 HERC5 HERC6 HIPK2 HNRNPUL1 HSD17B14 HSH2D HSP90AB1 HSP90B1 HSPA1B HSPA8 HSPD1 HUWE1 IDS IFI16 IFI27 IFI30 IFI35 IFI44 IFI44L IFI6 IFIH1 IFIT1 IFIT2 IFIT3 IFIT5 IFITM3 INO80E INPP5A IRF9 IRGQ ISG15 ISG20 JUN KCMF1 KIF1A KIF5C LAMP2 LAP3 LAPTM4A LGALS3BP LGMN LIPA LRCH2 LRIF1 LRP11 LRP3 LTBP3 LY6E MAP1B MAP2 MAP2K2 MAP3K15 MAP6 MAPK8IP1 MAVS MAX MDK METRN MGAT4B MMP24OS MOB1B MOV10 MT-CYB MT-ND3 MT-ND4 MT2A MX1 MX2 MYD88 MYO1C MYO1D NAPA NCSTN NDUFA13 NDUFAF8 NMI NNT NONO NOP53 NPDC1 NR1D2 NRSN2 NRXN1 NSA2 NT5C3A NT5DC2 NUB1 NUCB2 NUDC NUDT3 OAS1 OAS2 OAS3 OAZ1 ODC1 OGFR ORAI2 ORMDL3 PAPSS2 PARP10 PARP12 PARP14 PARP9 PCBD1 PCGF2 PCGF5 PCSK1N PCYOX1 PDIA3 PGLS PHF11 PHPT1 PI4KA PIK3AP1 PITPNM2 PITRM1 PKN1 PLA1A PLAAT4 PLIN3 PLSCR1 PML PMM1 PMVK PNPT1 PNRC1 PPDPF PPIB PPL PPM1K PPP6R1 PRDX2 PRDX4 PRDX5 PRKACA PRKD1 PRKD2 PRKDC PSMB10 PSMB8 PSMB9 PSME1 PSMF1 PTK2B PTMS PTPRN2 PTPRS QARS1 RAB13 RAB3B RAB4A RABAC1 RABGAP1L RABGGTB RABL6 RAD23A RCAN2 RCN1 RFX3 RGS4 RIGI RNF19B RNF213 RSAD2 RUNDC3A S100A6 SAMD9 SAMD9L SAMHD1 SAT1 SAT2 SCARB2 SCG3 SCLT1 SCP2 SDK1 SEC11A SERPING1 SHC2 SHFL SHISA5 SLC12A7 SLC25A28 SLC25A3 SLC25A39 SLC25A6 SLC29A4 SLC35F5 SLC4A8 SLC7A2 SLC9D1 SLFN5 SMARCA2 SMDT1 SMG5 SMIM32 SND1 SNRPN SNX6 SOD2 SOS2 SP100 SP110 SP140L SPATS2L ST6GAL1 STARD10 STAT1 STAT2 STMN2 STUB1 SYAP1 SYT7 TAP1 TAP2 TAPBP TBL1X TDRD7 TMBIM1 TMEM123 TMEM140 TMEM50A TMEM59 TMEM62 TMSB10 TMX1 TNFSF10 TOMM20 TRAPPC9 TRIM14 TRIM21 TRIM25 TRIM26 TRIM5 TRIM56 TTC3 TUT4 TXNDC5 TXNIP UBA52 UBA7 UBE2L6 UBE4B UBL3 UBXN6 UNC13A UNC93B1 UQCRB USF2 USP18 USP25 USP34 VAT1 VEGFB VIL1 VIM WDR13 WSB2 XAF1 XIAP YIPF3 ZC3HAV1 ZCCHC2 ZNFX1

Column: mmc6.xlsx-Sheet1-Table_2_α_cells_MDA5946T_-_48_h_control_vs_IFNα
Genes (352): ABAT ACHE ACO1 ACP2 ACTB ACTG1 ADA2 ADAR ADCY1 ADGRG1 ADPRS AFF4 AGO2 AGRN AGTRAP AHCY AHR ANKFY1 APOBEC3F APOL2 APOL6 ARB2A ARFGEF3 ARHGEF12 ATF3 ATP5MC2 ATP5MG ATP5PF ATP9A B2M BCL7A BEX1 BHLHE40 BMF BRD2 BRI3 BRPF3 BST2 BTG2 BTN3A2 C6orf62 CALR CAMK2N1 CAPN2 CASR CASTOR2 CCNB1IP1 CCNG1 CCNI CCT6A CD68 CD74 CDK18 CDS2 CEACAM1 CERK CHMP3 CIRBP CLN3 CLPTM1L CMPK1 CMPK2 CMTM4 CMTR1 CNIH1 CNIH2 CNP COX7A2L CPE CTNND2 DCAKD DCDC1 DCX DDB1 DDIT3 DDR1 DDX60 DDX60L DNAJA1 DNAJB1 DNPEP DPP7 DPYSL2 DSTN DTX3L ECE1 ECHS1 EDIL3 EEF1B2 EEF1G EEF2 EGR1 EIF1 EIF2AK2 EIF3H EIF3L EIF4A2 EIF4B ELL2 ENTPD6 EPSTI1 ETV6 EXT1 FAM222A FARP1 FASN FLCN FOXP1 FSTL5 GABRB3 GCH1 GLA GLYATL1 GNG4 GOLM2 GPAA1 GPR37 GRINA GSDMD GTPBP1 GYG2 H1-0 HADHA HCFC1R1 HELZ2 HERC5 HERC6 HES1 HES4 HEXIM1 HIPK2 HSD17B14 HSH2D HSP90AB1 HSPA1A HSPA1B HSPD1 HSPH1 HTRA1 HUWE1 IER2 IFI16 IFI27 IFI30 IFI35 IFI44 IFI44L IFI6 IFIH1 IFIT1 IFIT2 IFIT3 IFIT5 IFITM3 IGSF8 IRF9 IRS2 ISCU ISG15 ISG20 ITGA3 ITM2C JUNB JUND KIF5C LAP3 LGALS3BP LGALS8 LGMN LOXL4 LRATD2 LY6E MAF MAGED1 MAP1B MAP2 MAX MCL1 MDK MIA2 MID1IP1 MLLT6 MOV10 MT-ATP6 MT-CO1 MT-CO2 MT-CO3 MT-CYB MT-ND3 MT-ND4 MT-ND4L MT-ND5 MT1X MUC3A MUL1 MVB12B MX1 MXRA7 MYD88 MYO1D NAPA NDUFA10 NDUFA13 NDUFAF8 NECTIN2 NOP53 NR1D2 NR4A1 NR4A3 NRXN1 NT5C3A NT5DC2 OAS1 OAS2 OAS3 OCLN OGFR OPTN PAK6 PAM PARP10 PARP12 PARP14 PARP9 PATL1 PEG10 PERP PFDN5 PGLS PHF11 PHPT1 PI4KB PIK3AP1 PITPNM2 PLA1A PLSCR1 PML PNPT1 PNRC1 PPIB PPM1K PPP1R15B PPP1R9B PRKD2 PSMB10 PSMB5 PSMB8 PSMB9 PSME1 PTPRN2 PYGO2 QARS1 QPCT RAB3B RABGAP1L RABGGTB RAP2C RBCK1 RBM3 RCAN2 REEP5 RELN RIGI RNASE4 RNF11 RNF19B RNF213 RPN1 RSAD2 RTL8C RTN3 RTRAF RUNDC3A S100A6 SAMD9 SAMHD1 SEC11A SEC11C SERPING1 SHFL SHISA5 SLC12A7 SLC25A39 SLC25A5 SLC25A6 SLC7A2 SLC9D1 SLFN5 SMDT1 SMG5 SMIM32 SND1 SNRPN SP100 SP110 SP140L SPATS2L SPCS1 SPECC1L SRP9 STAT1 STAT2 STMN2 STX12 SYNGAP1 TAP1 TAP2 TAPBP TCEAL5 TDRD7 TENT5A TICAM1 TMBIM1 TMEM140 TMEM33 TMEM62 TMSB10 TNFSF10 TOMM20 TOMM7 TP53INP1 TRIM14 TRIM21 TRIM25 TRIM5 TRIM56 TSPAN3 TSPAN7 TTC3 TUSC3 TXNDC5 TXNIP UBA52 UBE2E1 UBE2L6 UBL3 UNC13A UNC93B1 USF2 USP18 USP25 VIM VPS72 WDR13 XAF1 XBP1 YEATS2 YPEL2 ZC3HAV1 ZCCHC2 ZFP36L2 ZNF687

Column: mmc6.xlsx-Sheet1-Table_3_α_cells_MDA5946T_-_24_h_control_vs_poly_I_C
Genes (58): ACTG1 AKAP11 AMPD2 ARPP19 ASS1 ATP5MC2 ATP5ME ATP6V1G1 BCOR BEX2 C19orf53 CAMK2N1 CAV2 CD81 CD99 CNPY3 COMMD7 CSTB DCAKD ELOF1 F10 FLYWCH2 FMC1 GRSF1 GTF2A2 H1-10 H2AJ HEXA HEXB HTATSF1 HUWE1 IDI1 ISCU KRT18 LY6H MMP24OS MOB1B MYH10 NOL7 NONO PLCB4 PLP2 PPDPF PRDX6 PTPA RNF208 SERPINF2 SLC27A4 SLC3A2 SPCS1 SRP9 TATDN2 TCF25 TIMM9 VKORC1 XBP1 ZDHHC5 ZDHHC9

Column: mmc6.xlsx-Sheet1-Table_4_α_cells_MDA5946T_-_48_h_control_vs_poly_I_C
Genes (49): ACTG1 ATF3 ATP6AP2 B2M CFL1 DNAJA2 DPP7 DUSP1 ECHS1 EEF2 EGR1 EIF1 EIF3H ELL2 FAM222A FOS GOLM2 GSTA4 HSD17B4 HSPA1A HSPA1B IFI6 INSM1 ISCU IWS1 JAZF1 JUND LY6H MARCKSL1 MMGT1 MPRIP MT-ATP6 P4HA2 PCSK1N PJA2 PPP1R9B REEP5 RNH1 RTRAF SCARB2 SDCBP SRP9 TBL1XR1 TSPAN3 TUSC3 UBA52 UBL3 UFM1 USF2

Column: mmc6.xlsx-Sheet1-Table_5_α_cells_MDA5946T_-_24_h_control_vs_CVB3
Genes (152): ACTG1 ALCAM AMPD2 ARGLU1 ATN1 ATP5IF1 ATP5MC2 ATP6AP2 ATP9A B2M BCAP31 BEX2 BRD4 BSG BTG2 C19orf53 C1QL1 CAMK2N1 CAPZB CASC3 CBFA2T2 CBX4 CBX6 CCDC124 CCNI CCNL2 CD99 CHD4 CHGA CHGB CMTM6 COMMD7 CST3 CTBS DDAH1 DMAC1 DMTN DRAP1 EEF2 EIF1 EIF4H ELL2 EMC10 ENSA EPCAM FBXW4 FLCN FOXP4 FUCA2 FUS FXYD6 GNAI1 GOLM2 GPX4 H2AJ HADHB HSP90B1 HSPA1B IDI1 IGFBP5 INSM1 ISCU ITFG1 ITM2B JUN KCMF1 KIF1A LAMP2 LAPTM4B LENG8 LMX1B LRP3 LRPAP1 LSM4 LZTS2 MAN1A1 MANEAL MAPRE3 MCRIP1 MGAT4B MICOS10 MLXIPL MMP24OS MOB1B MPC2 MTCH1 MTCL3 NDUFA5 NDUFS5 NFASC NONO NOP53 NPDC1 OCIAD1 OSTC PARM1 PATZ1 PCBD1 PCGF2 PCSK1N POLR1D PPDPF PPP1R15B PRDX4 PRDX6 PRPF8 PSAP PTMS PTPRD PTPRF RAB11A RAB13 RAB21 RAB2A RAP1GAP2 RBM10 RBM15B RCN1 RNF187 RSRP1 RUNDC3A SC5D SCARB2 SEC11C SERINC1 SERPINI1 SLC25A1 SPTBN4 SPTSSB SRP9 TATDN2 TM9SF2 TMED7 TOLLIP TRAM1 TRIM2 TSPAN3 TULP4 TUSC3 UBA52 ULK1 UNC80 USF2 USP18 VPS28 WDR83OS XBP1 ZC3H7B ZER1 ZFP36L2 ZNF512B ZSCAN18
